Paper: PMC4244231
Source: Rummagene, which extracts columns of genes from supplementary tables. Genes are given as human symbols even where the study used another organism, and not in the table's order.

Column: v1.xml-Table_1-Gene
Genes (5): ALK, ATRX, MYCN, NRAS, PTPN11
